Paper: PMC4662929
Gene lists read by software from the paper's tables and supplementary files (Rummagene). Names were converted to human gene symbols, whatever the organism studied; row order is not kept.

Column: v1.xml-Table_1-Gene
Genes (6): GATA1, GATA2, GATA3, GATA4, GATA5, GATA6
